Paper: PMC11106292
Gene lists read by software from the paper's tables and supplementary files (Rummagene). Names were converted to human gene symbols, whatever the organism studied; row order is not kept.

Column: 42003_2024_6307_MOESM1_ESM.pdf-2-Gene
Genes (6): EEA1 KCNC2 MDM2 SLC16A7 STAB2 SYT1

Column: 42003_2024_6307_MOESM7_ESM.xls-Fusion_transcripts-Unnamed_1; 42003_2024_6307_MOESM7_ESM.xls-Fusion_transcripts-Unnamed_13
Genes (26): ALDH1L2 ATP2B1 CDK17 CPSF6 DCAF8 DHX9 EEF1A1 EIF4B GDF11 ITGA5 LGR5 MBD6 MSRB3 NCOR2 NUP107 OS9 OSBPL8 PPFIA2 PPP1R12A RASSF3 SERPINF1 SLC35E3 SRGAP1 THAP11 USP15 VEZT

Column: 42003_2024_6307_MOESM7_ESM.xls-Fusion_transcripts-Unnamed_3; 42003_2024_6307_MOESM7_ESM.xls-Fusion_transcripts-Unnamed_14
Genes (25): ALDH9A1 APAF1 ARHGEF25 ATF7 ATXN3 CCT2 CNTNAP3 CPM DCN DYRK2 EEA1 EP400 FGD6 GLIPR1L2 LMX1A LYZ MRPL9 PLEKHG7 POC1B SENP1 TPT1 TRHDE TUBA1C UBE3B UBQLN4
